Source: Rummagene, which extracts columns of genes from supplementary tables. Genes are given as human symbols even where the study used another organism, and not in the table's order.

Genes (6): ALK, BRAF, EGFR, MET, RET, ROS1
Column: cancers-09-00154.nxml--Gene_Genomic_Alteration

Paper: PMC5704172
